Paper: PMC6734459
Gene lists read by software from the paper's tables and supplementary files (Rummagene). Names were converted to human gene symbols, whatever the organism studied; row order is not kept.

Column: 13053_2019_126_MOESM1_ESM.docx-0-Gene
Caption: In January 20**1**  Table S1. Details of the genetic testing for the proband. (DOCX 16 kb)
Genes (10): BRCA1 BRCA2 STK11 TP53 ATM MSH2 CDH1 BRIP1 PMS2 BARD1
